Source: Rummagene, which extracts columns of genes from supplementary tables. Genes are given as human symbols even where the study used another organism, and not in the table's order.

Genes (7): CARD10 COMT CXCL12 HIRA TBX1 ZDHHC8 ZWINT
Column: 1744-9081-4-10.nxml--Gene
Caption: A set of MLPA probes to screen copy number changes in the 22q**1**  Probes, genes and MLPA outcome in the analysis of the 22q11.2 duplication syndrome rearrangement among patients with schizophreniaHIRATBX1COMTZDHHC8IGLC1CARD10CXCL12RASSF4 C10orf10ZWINT

Paper: PMC2278148
